Paper: PMC12758813
Gene lists read by software from the paper's tables and supplementary files (Rummagene). Names were converted to human gene symbols, whatever the organism studied; row order is not kept.

Column: pone.0339397.s007.csv--id
Genes (384): ABCA8, ACACB, ACTA1, ADA2, ADAM28, ADAMDEC1, ADCY2, ADGRD2, ADH1B, ADH1C, ADIPOQ, AIM2, AKR1B10, AKT2, ALPK3, ANGPTL7, APBA2, APOD, AQP9, AR, ASGR1, ASPM, ATP1A2, ATP2A3, ATP8B1, BARD1, BCL11B, BCL2A1, BIRC3, BLNK, BMP4, BUB1B, C17orf75, C6, C7, CA12, CAPG, CASQ2, CCDC88C, CCL13, CCL18, CCL19, CCL25, CCL5, CCL7, CCN4, CCN6, CCR2, CCR5, CCR7, CD19, CD2, CD247, CD27, CD300A, CD38, CD3D, CD3G, CD48, CD52, CD72, CD79A, CD79B, CD8A, CD96, CDC20, CDCP1, CDH13, CDK5, CEMIP, CENPM, CEP55, CFB, CHI3L2, CHRDL1, CLIC3, CLIC5, CLUL1, COL8A1, CORO1A, CR2, CRELD2, CRTAM, CTLA4, CTNNA2, CTSW, CXCL10, CXCL11, CXCL13, CXCL6, CXCL9, CXCR3, CXCR4, CXCR6, CYFIP2, CYP27A1, CYP4F12, CYTIP, DAZL, DDX31, DDX3Y, DHRS9, DIO3, DLGAP5, DNASE1L3, DOCK10, DPEP2, DTL, E2F8, EAF2, EBF2, EDNRB, EEF1A2, EGLN3, EGR1, EIF1AY, ENO2, ENO3, EPN1, ERAP2, EREG, EVI2B, FABP4, FANCF, FAT2, FBXW12, FCGBP, FCMR, FDXR, FGF13, FHOD3, FKBP11, FKBP5, FLT3LG, FNDC4, FOXM1, FZD2, GAP43, GBP1, GCH1, GINS2, GJB1, GPR171, GPR18, GPRC5A, GRK1, GZMA, GZMB, GZMH, GZMK, GZMM, HBEGF, HES1, HLA-DMB, HLA-DOB, HLA-DQB2, HLA-DRB4, HMMR, HOXA1, HPGDS, HS3ST3A1, ICAM3, ICOS, IGFBP5, IGK, IGLL5, IL21R, IL23A, IL27RA, IL2RG, IL32, IL36R, IL7R, IRAG2, IRF4, ISG20, ITGA4, ITGB2, ITGB7, ITK, ITM2C, JCHAIN, KCNF1, KCNK2, KCNMB3, KCNN3, KCNN4, KCNQ4, KIF11, KIF18A, KIF20A, KIF23, KLHL41, KMO, LAG3, LAMA2, LAMP3, LAMP5, LAX1, LCK, LCP1, LDB3, LGALS2, LGALSL, LILRA3, LOXL1, LPL, LRCH1, LRP1B, LRRC15, LRRC3, LSR, LTF, LY75, LY9, LYVE1, MACF1, MANEA, MAOA, MAP4K1, MAST1, MATK, MB, MCM5, MELK, MMP1, MMP13, MMP3, MMP9, MREG, MS4A1, MSX2, MXRA5, MYBL1, MYBL2, MYH2, MYH7, MYL11, MYL3, MYOC, MYOM1, MYOT, MZB1, NAALAD2, NCAPH, NCF1, NCOR2, NDC80, NDNF, NDRG2, NEFM, NFIC, NKG7, NLGN4X, NLGN4Y, NLRP2, NPVF, NPY1R, NR4A2, NR4A3, NR5A1, NRAP, NRGN, NTRK2, NUDT1, P2RX5, PACSIN3, PCDH9, PCK1, PDCD1LG2, PDE6A, PDK1, PDK4, PHKA1, PIM2, PITX1, PLA2G2D, PLA2G7, PLEKHO1, PLIN1, PLXNC1, PNOC, PODNL1, PODXL2, PRKAA2, PRKCB, PRKCZ, PSMB10, PSMB9, PTPN7, PTPRCAP, PTPRS, PVRIG, PYGM, QPCT, RAC2, RAD51, RASGRP1, RERGL, RGS1, RHOH, ROR2, RPL3L, RPS4Y1, RRM2, RTP4, RYR3, SAC3D1, SDC1, SEL1L3, SELL, SEMA3E, SEMA4A, SEMA4D, SEMA6D, SERPINA1, SERPINE2, SFRP1, SGCA, SGCG, SHCBP1, SIRPG, SIT1, SLAMF1, SLAMF7, SLAMF8, SLC12A8, SLC19A2, SLC29A3, SLC2A6, SLC39A8, SLC47A1, SNX10, SPAG4, SPP1, ST8SIA1, STAP1, TACC3, TAP1, TBC1D19, TCAP, TCEAL2, TCHH, TENT5C, TK1, TLR7, TLR8, TMEM156, TMOD1, TMSB4Y, TNFAIP6, TNFAIP8, TNFRSF17, TNFRSF4, TNFSF11, TNIP3, TNKS2, TNNC2, TOM1L2, TOP2A, TOP6BL, TOX, TPD52, TPD52L1, TPSD1, TPX2, TRAF3IP3, TRAT1, TRDN, TRHDE, TSPAN8, TTK, TYMS, UBASH3A, UGT2A3, UGT2B17, VPREB3, WIF1, WNT5A, ZBED2, ZBTB16, ZBTB7C, ZNF215, ZNF471

Column: pone.0339397.s008.csv--id
Genes (746): A1CF, ABCA12, ABCB1, ABCB11, ABCG2, ACADS, ACOT4, ACOX2, ACSF2, ACSS2, ACVR1C, ADAM19, ADAM9, ADAMTS1, ADGRE2, ADGRF5, ADGRL4, ADH1C, ADH6, ADM, AEBP1, AGPAT4, AGT, AHCYL2, AIFM3, AIM2, AKAP19, AKR1B10, ALDH5A1, ALDOB, ALKAL2, ALPK2, AMACR, AMPD1, ANGPT2, ANGPTL2, ANK3, ANKRD22, ANKRD9, ANO5, ANP32E, ANPEP, ANXA1, ANXA13, ANXA5, ANXA6, APLNR, APOBEC3B, APOBEC3G, APOL1, APOL3, APPL2, AQP11, AQP7, AQP8, AQP9, AREG, ARFGAP3, ARHGAP30, ARHGAP9, ARHGEF37, ART3, ASAP1, ASAP3, ASPHD2, ASRGL1, ASS1, B4GALNT2, BACE2, BANK1, BASP1, BATF3, BCL2A1, BCL2L15, BCL6, BEST2, BEST4, BGN, BHLHE22, BHLHE40, BIRC3, BTBD19, BTK, BTN3A3, BTNL3, C11orf52, C1R, C1S, C1orf115, C1orf210, C2CD4A, C2CD4B, C3, C4BPA, C4BPB, C5AR1, CA2, CA7, CADM1, CALCRL, CALHM6, CALU, CAPN9, CARD6, CASP1, CBR3, CCDC3, CCL11, CCL13, CCL18, CCL19, CCL2, CCL20, CCL21, CCL22, CCL3, CCL4, CCN1, CCNJL, CCR6, CCR7, CD177, CD180, CD19, CD1C, CD22, CD28, CD37, CD38, CD40, CD44, CD55, CD72, CD79A, CD80, CD83, CDC14A, CDC25B, CDH3, CDH5, CDHR1, CDK20, CDX2, CEACAM7, CENPV, CETP, CFB, CFI, CFP, CHAD, CHI3L1, CHI3L2, CHN1, CHP2, CHRDL2, CHST15, CHST2, CIITA, CKB, CLCA1, CLDN2, CLDN8, CLEC1A, CLEC4A, CLEC4D, CLEC5A, CLU, CLYBL, CMBL, CNGA1, CNKSR3, CNNM2, CNTN3, CNTN4, COL12A1, COL14A1, COL15A1, COL1A2, COL4A1, COL5A2, COL5A3, COL6A3, CORO1A, CPEB4, CPT1A, CPXM1, CR2, CREM, CROT, CSF2RB, CSF3R, CSRP2, CST7, CSTA, CTHRC1, CTSE, CTSH, CTSK, CWH43, CXCL1, CXCL10, CXCL11, CXCL13, CXCL17, CXCL3, CXCL6, CXCL9, CXCR1, CXCR2, CXCR4, CYBB, CYP2B6, CYP2J2, CYP4F12, CYP4F2, CYRIA, CYTIP, CYYR1, DAO, DDC, DEFA5, DEFA6, DEFB1, DEFB4A, DEGS1, DEPDC7, DHRS11, DISP2, DMBT1, DNAI4, DNMBP, DPP10, DRAM1, DUOX2, DUOXA2, DUSP4, DYSF, EBF1, ECSCR, EDN3, EFNA1, EGFL6, EGR3, EHD3, EIF1AY, ELL2, ENKUR, ENTPD1, ENTPD5, ENTREP2, EOMES, EPB41L2, EPB41L4B, EPHA2, EPHX2, ETFDH, ETNK1, EVI2B, EXPH5, EYA2, FADS1, FAM110C, FAM20A, FAP, FBN1, FBXO6, FCGR1A, FCGR2C, FCGR3A, FCGR3B, FCMR, FCN1, FGF7, FGFR2, FGFR3, FGR, FIBIN, FKBP11, FMO4, FOS, FOSL1, FOXQ1, FRMD1, FSTL1, FXYD3, FXYD5, G0S2, GABRB2, GABRP, GALNT12, GALNT2, GBA3, GBP1, GBP4, GBP5, GDPD2, GEM, GHR, GIPC2, GJA1, GLB1L2, GLOD5, GLTP, GLUL, GLYR1, GNA15, GPD1L, GPR15LG, GPR160, GPR183, GPR65, GPR84, GPX7, GPX8, GRAMD1C, GRAMD2B, GREM1, GSTA1, GUCA2A, GUCA2B, GUCY1A1, GUCY1B1, GXYLT2, GZMB, GZMH, GZMK, HAPLN3, HCLS1, HECW2, HEPACAM2, HGF, HHLA2, HLA-DMA, HLA-DRA, HMGCS2, HNF1B, HOXA2, HOXA5, HPGD, HRCT1, HS3ST3A1, HSD11B1, HSD11B2, HSD17B2, HSD3B2, HSPB3, ICAM1, ICOS, IDO1, IFI16, IFIT3, IFITM2, IGDCC4, IGFBP5, IGFBP7, IGSF9, IKBIP, IL11, IL13RA2, IL1B, IL1RN, IL24, IL2RA, IL33, IL6, IL7R, IMPA2, INPP5J, INSL5, ISG20, ISX, ITGA5, ITGAL, ITGB2, IYD, JCAD, KCNJ15, KCNJ2, KCNJ8, KCNK5, KDELR3, KLHL5, KLK1, KLK10, KLK3, KLK6, KMO, KRT12, KYNU, LAIR2, LAMP3, LANCL3, LAPTM5, LAX1, LCN2, LCP1, LCP2, LDHD, LEAP2, LHFPL6, LILRA2, LILRA3, LILRB1, LILRB2, LILRB3, LIPC, LIPG, LOXL1, LPCAT1, LPGAT1, LRP8, LRRC19, LRRC31, LRRK2, LRRN2, LTF, LY96, LYN, LYZ, MAB21L4, MADCAM1, MAMDC2, MAOA, MAP7D2, MB, ME1, ME3, MEP1A, MEP1B, MGP, MICB, MME, MMP1, MMP10, MMP12, MMP28, MMP3, MMP7, MMP9, MNDA, MS4A1, MS4A12, MSN, MT1F, MT1G, MT1H, MT1M, MTMR11, MUC1, MYEOV, MYO1A, NAAA, NAMPT, NAT2, NAT8, NCF2, NETO2, NEURL1B, NFKBIZ, NHEJ1, NMNAT3, NNMT, NOD2, NOS2, NPY, NPY1R, NR1H4, NR3C2, NR4A2, OAS2, OLFM4, OLFML2B, OPN3, OSBPL3, OTC, OVOL2, P2RX5, P2RY1, P2RY13, P2RY8, PADI2, PALMD, PANK1, PAPLN, PARP8, PARP9, PBLD, PCDH17, PCDH7, PCK1, PCOLCE, PCSK1, PDE4B, PDE6A, PDK2, PDPN, PDZK1, PDZK1IP1, PEA15, PEX11A, PF4, PFKFB3, PGAP3, PHLDA1, PHLPP2, PHOSPHO2, PHYH, PI3, PIGZ, PIK3R3, PIM2, PITX2, PKIB, PLA1A, PLA2G2A, PLA2G2D, PLA2G7, PLAU, PLAUR, PLCD1, PLEK, PLEKHG6, PNLIPRP2, PNOC, PPARG, PPP1R14C, PPP2R3A, PPY, PRAP1, PRDM1, PRKG2, PROK2, PRR15, PRR16, PSMB9, PTGDR, PTGDS, PTGR1, PTP4A3, PTPRF, PTPRR, PXMP2, RAB31, RAB40B, RAB8B, RAC2, RAMP2, RAPGEFL1, RASGRP1, RASIP1, RBMS1, RBP2, REG1A, REG1B, REG3A, REG4, RETNLB, RETSAT, RFLNA, RGS1, RGS16, RGS4, RGS5, RHOH, RHOU, RIPOR2, RIPOR3, RNF128, RNF183, ROBO1, RPS4Y1, RSPO3, RUNDC3B, S100A11, S100A12, S100A2, S100A7, S100A8, S100A9, S100P, S1PR1, S1PR3, SAA1, SAMD13, SAMD9L, SAMSN1, SASH3, SATB2, SCD, SCGB2A1, SCIN, SCN9A, SCNN1B, SCUBE2, SDR16C5, SEC14L1, SELE, SELENBP1, SELL, SELP, SEMA4A, SEMA4D, SEPTIN6, SERPINA1, SERPINA3, SERPINA6, SERPINB3, SERPINB7, SERPING1, SGK2, SGMS1, SH3BGRL2, SH3BP5, SHROOM2, SIK1, SIRPB1, SLAMF6, SLAMF7, SLC10A2, SLC16A14, SLC16A4, SLC16A9, SLC17A9, SLC22A4, SLC22A5, SLC23A1, SLC25A23, SLC25A34, SLC26A2, SLC26A3, SLC2A14, SLC2A3, SLC30A10, SLC39A2, SLC39A5, SLC3A1, SLC43A3, SLC4A11, SLC4A4, SLC6A14, SLC6A19, SLC6A20, SLC7A5, SLCO1B3, SLCO4A1, SLFN11, SLFN5, SLITRK6, SNX10, SOD2, SOSTDC1, SPAG4, SPARC, SPINK2, SPINK4, SPINK5, SPMIP4, SPNS2, SPP1, SPRR1B, SRI, STAP2, STC1, STING1, STOM, STS, SULF1, TCEA3, TCIM, TCL1A, TCN1, TDO2, TECPR2, TEX11, TFAP2C, TFEC, TFF1, TFPI2, TGM2, THBD, THBS2, THY1, TIGIT, TIMP1, TIMP3, TINAG, TLCD4, TLN2, TLR1, TLR2, TM4SF5, TMCC3, TMED6, TMEM154, TMEM158, TMEM163, TMEM171, TMEM38B, TMEM45A, TMEM63C, TMEM72, TMT1B, TNC, TNFAIP6, TNFSF11, TNIP3, TPK1, TPRG1, TREM1, TRHDE, TRIB2, TRIM22, TRIM29, TRPM6, TSPAN11, TSPAN6, TSPAN7, TST, TTC9, TTLL6, TUBAL3, TWIST1, UBE2L6, UGT1A1, UGT1A6, UGT2A3, UGT2B15, UGT2B17, UNC5CL, VAV3, VCAM1, VIPR1, VLDLR, VNN1, VNN2, VWF, WARS1, WNT5A, XK, XPNPEP2, YBX2, ZBED2, ZG16B, ZNF33B, ZNF575, ZNRF3

Column: pone.0339397.s009.csv--node_name
Genes (18): AKR1B10, CCR7, CD19, CD38, CD79A, CXCL10, CXCL13, CXCL9, CXCR4, FKBP11, GZMB, GZMK, IL7R, ITGB2, MAOA, MMP9, MS4A1, SELL

Column: pone.0339397.s010.csv--node_name
Genes (16): CCL19, CCR7, CD19, CD38, CD79A, CXCL10, CXCL13, CXCL9, CXCR4, GZMB, IL7R, ITGB2, MMP9, MS4A1, SELL, TNFSF11

Column: pone.0339397.s011.csv--node_name
Genes (14): CCR7, CD19, CD38, CD79A, CXCL10, CXCL13, CXCL9, CXCR4, GZMB, IL7R, ITGB2, MMP9, SELL, TNFSF11

Column: pone.0339397.s012.csv--CCR7
Genes (13): CD19, CD38, CD79A, CXCL10, CXCL13, CXCL9, CXCR4, GZMB, IL7R, ITGB2, MMP9, SELL, TNFSF11

Column: pone.0339397.s013.csv--Gene; pone.0339397.s014.csv--Gene
Genes (10): CCL19, CCR7, CD19, CD38, CXCL13, CXCL9, CXCR4, GZMB, IL7R, SELL

Column: pone.0339397.s015.csv--Unnamed_0; pone.0339397.s016.csv--Unnamed_0
Genes (5): CCR7, CD19, CXCL13, CXCR4, SELL
